Source: Rummagene, which extracts columns of genes from supplementary tables. Genes are given as human symbols even where the study used another organism, and not in the table's order.

Genes (48): PCDHGA8, NOX3, NELL1, ZMYM4, ATG2A, VARS1, SNX17, RFC3, XPNPEP2, ZNF326, CNTNAP1, LRRC4C, GPR158, GAD2, CHRNA10, EXT1, NXN, SLC6A5, OR6K2, PLAA, TIAM2, PCDH15, PTPRC, ARID5B, ACACA, THSD7B, CDH12, ZNF746, USP12, PTPRN, FHOD1, CPAP, CLASP1, NID1, SCN5A, KIN, USH2A, FOXA1, ZNF106, C19orf47, EGF, SMCHD1, CYP4Z1, VPS13B, APOB, NWD1, SPTBN4, ARHGEF5
Column: HSR2-7-e2148.nxml-Table_2-Gene

Genes (166): PRF1, CD53, LTF, SPOCK2, MX1, HLA-F, ITGB2, SERPINF1, SAMD9L, SERPING1, HCK, ABI3BP, CTSC, PIGR, PRRX1, HLA-DRA, C1QC, CXCL9, TRIM22, SLC14A1, SPI1, OLFM4, NPY, IL32, P2RY13, C1QB, CXCL10, CD96, SERPINB1, IGSF6, IFIT3, SH3BP1, LCP2, CEACAM6, CIITA, LTBP2, LYZ, CSTA, DST, KRT13, SERPINB9, FCGR3A, SOCS3, NTN4, HOXD13, KRT5, PTAFR, ACSM1, CSF2RB, ZFP36L1, RARRES1, ETV7, HLA-DPB1, GBP1, CXCR4, PTPRC, GABRP, TNFAIP3, KLK3, IL2RG, IL7R, JCHAIN, BIRC3, GBP2, CCND2, GSTP1, ARHGAP30, HLA-DQA1, VCAN, CXCL17, CLDN1, IRF1, HCLS1, LILRB4, GPR183, HLA-DRB5, SRGN, DPYD, CRABP2, NCOA7, CCR5, GAL3ST4, APOL1, CXCL2, COL22A1, IER5, LAMB3, VCAM1, HLA-DOA, DKK3, LAPTM5, LCN2, CD8A, MS4A1, ITGAL, SCUBE2, EFEMP1, CCL2, ANTXR1, ID4, CD1C, GZMK, HLA-A, CD4, SLAMF8, AOX1, LPCAT2, CHI3L2, APOF, EVI2B, SLC40A1, PLEK, TNFAIP2, MPEG1, IL10RA, CXCL1, CCR1, MYOF, C1R, CD79A, C1S, TP63, CD48, CD74, FGL2, RND3, HLA-DRB1, CTSS, COL6A3, PDZK1IP1, APBB1IP, GADD45A, HLA-DPA1, FCER1G, MMP2, CYP4B1, PEG10, MMP7, CP, FLRT3, C3, CD2, FCMR, TNFSF13B, LURAP1, SAMHD1, SLAMF7, KLHL6, ARL4C, COL8A2, WIPF1, GBP5, MZB1, CHRDL1, LUM, BIN2, GZMA, TRIM29, CD3G, SLFN5, GAS7, IFI16, OR51E2, ZFP36L2, EPSTI1, IL2RB
Column: HSR2-7-e2148-s001.xlsx-supplementary_table_1-Supplementary_Table_1_Differentially_expressed_genes_of_ICI-clusters_in_the_meta_cohort

Genes (106): DCN, INHBA, ITGA8, RGS5, PDE5A, THBS2, SOCS4, LAMA2, HLA-DQA1, F2R, UPF2, FRZB, FIBIN, CTSK, CD8A, FAP, SPARC, CALCRL, OMD, MOXD1, KIF2A, LUM, PTGDS, LMBRD2, POSTN, ARL13B, ABCB1, CHM, CDC42EP5, CPA3, ANTXR1, GREM1, SCGB3A1, COL22A1, FBN1, COL3A1, NAP1L2, SLC7A4, SACK1E, A2M, MFAP3, LCN2, VCAN, ZBTB33, G2E3, MATK, COL1A2, EDIL3, LTBP1, ITGBL1, MXRA5, NEXN, AOC1, OXR1, ITGA1, DIO2, ANO6, RGS1, NOX4, SDAD1, ADAM22, CNTN1, ATRX, USP34, MSR1, DNAJB4, SULF1, ASAP1, GPX8, TLR4, PHIP, DMD, ATP6V1C1, FEV, TGFB2, GPR34, HMCN1, ASPN, CDH11, ZNF770, IL7R, ABCE1, FN1, ZFR, ECM2, AHR, ERO1B, SFT2D3, TFF3, PREX2, SNX13, DENND4C, GPNMB, AP3B1, SFRP4, SFRP2, DOCK7, RAB23, NPY, CEMP1, CCK, PLN, SOX10, VPS8, DND1, RECQL
Column: HSR2-7-e2148-s001.xlsx-supplementary_table_1-Unnamed_7

Genes (1364): SPOCK3, GEM, LPAR1, LPCAT2, FCHSD2, KLHL5, C3, CCNT1, LHFPL2, SPARC, ENTPD1, SLC14A1, TEX9, PEAK1, IL15, ANO7, KCNT2, LRBA, DENND5A, RAB12, SAMD12, CPED1, MRC2, TAF1, ABLIM1, ENPP1, PIK3C2A, PAK1, GZMK, TGFBR3, PLN, MMGT1, SERPINE2, IGFBP5, GADD45GIP1, PCDH10, HLA-DQA1, NIPBL, TSPAN1, ALMS1, CPXM2, GPR65, CXCL10, SEMA5A, EVI2B, RARRES1, BIRC3, OPTN, SLC5A1, MAP3K8, XBP1, CDH11, CYRIB, OLFML1, CCR1, LRIG3, COL1A2, BLTP1, LCP2, PLPP3, TSTD2, ATRX, AP1S2, LAMA4, NRP2, DOCK2, DDX21, LACC1, S100A10, THBS1, ENC1, CD53, SNX2, ETV5, CCL2, HDAC9, CLIP4, DGKH, DAPP1, GADD45A, BACE2, VPS13C, SCN7A, PPTC7, APBB1IP, ABCE1, COL5A1, COL1A1, GFPT2, DENND4C, MAP3K1, IGSF6, CAPN7, OXR1, TAF1A, EEIG2, HELZ, AUTS2, WDR26, APOF, ROCK2, CEP97, CRISPLD1, FGD6, HCK, FBN1, DYNC1LI2, DZIP1, CYLD, MEGF9, ASPN, KCTD10, OMD, TMEM200A, SLC29A1, NPDC1, CD3G, PDGFRA, MATN2, USP32, TXLNG, FHL2, LRRK2, ZBTB33, MR1, TIMP2, IL33, SERPINA11, SFRP2, IGFBP3, MLPH, CP, THSD4, BPNT2, ME1, CIITA, ABCC9, TAGAP, PLXNC1, UBR1, SCAF11, NEK1, SAMSN1, GAPVD1, COL8A2, PTPRK, DPYSL3, DACT1, EPC2, CLDN1, PIEZO2, SLC43A1, SERINC1, CD55, PSIP1, ACAP2, FRMD6, ZNF260, CSF1R, PRKCB, CCNP, C22orf31, CRYBG3, MED1, MAPRE2, PLAU, C1QA, ELK3, PTGS1, ADD3, CTSS, WEE1, LAMA2, ADAMTS1, CFAP126, SCUBE2, DIMT1, CDC42EP5, MMEL1, MITF, OSMR, REV3L, PLCL1, CD84, USP37, GLS, RASGRP1, GBP4, ETS1, SAMTOR, SEC14L1, NPY, RABGAP1L, ITGA6, KCNH6, RGN, ARL2BP, PGAP1, EDIL3, ERP27, SLFN11, ZNF292, ITGA11, CAMK2D, SRGN, BHLHE41, RASSF2, TLR1, ESR1, PRNP, ADAMTSL3, SP100, NDE1, ERMP1, CASP1, GRK5, NUAK1, PCP2, LPIN1, ZEB2, ZNF267, ID3, IZUMO4, ARHGAP15, S1PR1, HLA-DRB1, BRD10, ENAH, KREMEN1, TRANK1, STX12, ANP32E, AJUBA, PALLD, RB1CC1, ZBTB38, LMOD1, PTPRC, CFH, RORB, PNP, SMCHD1, PHACTR2, UBR5, SGPP2, IKZF3, AKT3, TOP2B, MXRA5, TGFB2, UGCG, DLX1, STING1, CBLC, CNOT1, PPP1R12B, TRPM4, STAG2, DPY19L4, PRELP, SGTB, CD48, RAB31, BRCA2, KIFAP3, SNX13, PTGS2, KCNMA1, SLC2A3, CCND2, TFEC, EIF4G2, SLC33A2, CREBRF, PTPN14, PDE3A, FAS, CLOCK, MKX, SLAMF8, ECM2, EPHA3, PTGIS, TGM3, IHH, PIAS1, ASCC3, PCGF5, UBE2D1, DPH3, TMOD2, C2orf72, PTBP3, GJB1, AOC1, FYTTD1, RAP2A, PYGL, C1R, GAB1, GREM1, SULT2B1, IGFBP7, RICTOR, CCSER2, MAN1A2, GLI3, IL13RA2, JAK2, TRIM22, MX1, MAN1A1, OLFM4, CYP1B1, CD74, RHOJ, SDCBP, LANCL1, MOB3B, SMC4, NFYB, WRN, LAMB1, B3GNT5, EPB41L2, ANGPT1, STK4, SLC40A1, EEA1, PTPN12, ARHGAP5, PLSCR4, CD38, LATS1, RAI14, ARHGAP25, ZNF92, PLBD1, CHRNA2, EMCN, MAP3K2, SLC16A14, GPC6, POLK, YEATS2, OSBPL10, TMEM245, RND3, BARD1, TRPS1, FHOD3, SMC5, FBLN5, PRKDC, SCRN1, EOGT, MPZL2, BCLAF1, LTBP1, DNAJC13, MICU3, LMBRD2, IPO9, STAG1, SELENOP, STYX, OGFRL1, HEATR5A, PER3, VAMP4, JMJD1C, PRDM1, ABCB1, WASHC4, SMAD1, CEP126, POGK, PCDHB15, ANO5, ATP2A2, XRN1, RORA, ITSN1, NHERF2, SPON2, MBNL1, TESC, CD200, CCDC88A, PLEKHA5, PTPN22, KHDRBS1, ADA2, COL6A3, TP63, NAA15, TASP1, NAMPT, YAP1, TNKS2, ACP3, COL5A2, C3orf38, LMAN1L, CBL, SLC6A6, SYK, HEATR1, NPAT, ZNF704, KIF2A, PRKG1, PRP4K, DR1, HMCN1, BTAF1, GUCY1A2, SLC30A6, ABHD16B, PARP14, FN1, MZB1, ANXA1, CALU, CLIC6, ASXL2, DDX3Y, KAT7, SLC16A7, S1PR3, ZNF711, FLNA, IRF8, HLA-DRA, ARID4B, ELF1, POLR2B, DLC1, SLC16A11, OAT, CTSB, TIMP1, RAP1B, TACC1, TMEM238, OAS3, MAP7D3, KLF10, BTN3A1, QKI, USP34, CD86, CHD9, GPRC5A, SLC71A2, ETV1, PLS3, RPE, MESP1, ANTXR1, SMNDC1, MCRIP2, PLIN5, RUNX1T1, TASOR2, SYNE2, IL2RB, VAV3, IQGAP1, ZNF644, KIT, SOCS5, GRIN1, CTHRC1, LBR, REL, DCAF1, NBN, PRR36, TFRC, MCM6, DST, LRRC8C, FCGR3A, AEBP1, IFITM3, IL6ST, SMC3, MORC3, GOLIM4, SEC23A, MMP2, PAPOLA, PTOV1, PHF3, VIM, ARL13B, TAOK1, IRAG1, CSPP1, ERCC6L2, FLRT2, GPR137B, CTSK, MTDH, KDM6A, SH3KBP1, HMGB2, HYCC2, NPL, SLCO2B1, FOXN3, P2RY13, BANK1, RAP1A, GXYLT2, FIBIN, PCDH18, STOM, PLSCR1, PHF6, GPNMB, KPNA3, SENP1, LYRM7, HGF, LTBP2, DPYSL2, CDKN2B, MATN3, BMPR2, CAPS, RGS1, ACSS3, SMARCA5, ATRNL1, GCSAML, EFEMP1, SLC16A4, PIK3CG, TNFSF15, MAP1B, IDUA, ITGA8, CARMIL1, EDNRB, DOCK7, CAV1, HLA-DRB5, UNC5B, APOL1, SLC25A24, SLAMF7, CD59, FEV, AKAP12, SMC6, TFF3, PARPBP, CCN2, PLK2, MEIS2, CD2, CFLAR, HAVCR2, ATM, SLC43A3, TBX10, IPO11, PLXDC2, BBS10, GJA1, PMAIP1, FOSL2, FBXO11, SH3PXD2B, USP24, FCER1G, FKBP1B, AOC3, RAD51B, RIC1, HHIP, U2SURP, RESF1, CNOT7, NCOA2, MMD, OSGIN2, SLC1A3, TRAF3IP3, OSBPL8, STX17, PGR, FCMR, TM7SF3, LPXN, SAMD9, SH3PXD2A, RO60, RB1, CHMP2B, NCOA7, ITGBL1, RPS6KA3, ZFP36L2, PRTFDC1, EPSTI1, TNS3, OGN, RBMS1, MAML2, B4GALT5, UCP2, FYN, ITGB6, GPRIN3, BCAM, ZC2HC1A, ETV6, HGD, SLC20A2, XRN2, LILRB4, CASQ2, GNB4, RAC3, MAPK14, RAB3GAP1, MFAP4, ESF1, ATL2, OTUD4, ARHGAP31, PICK1, GNA13, GIMAP4, NCBP1, TRAF5, CFI, TMEM47, ADAM19, PDLIM1, POGLUT2, B3GAT1, CALCRL, COL4A1, METTL26, TAF2, MYOF, WASHC5, RAMP1, PLAGL1, FER, GPM6B, THBS2, HYCC1, ANKRD28, ERAP1, DSE, HPS3, CSF2RB, MID1, CERK, SLMAP, DHX36, ABCC8, ZNF483, CAPZA2, C7, PIK3R1, CNTRL, HEG1, SLC2A13, IL2RG, TMT1A, COL3A1, USP53, PREX2, ANO6, DDIT4, NOX4, ABCA1, TWSG1, SGK1, CD69, VPS13B, MEF2A, MFAP3, GNPTAB, SH3BP5, PLAC8, CEP162, COL15A1, NSD3, ZFR, CFAP65, DCXR, MTF1, SOCS3, GPATCH8, HELLS, KCNA6, CYRIA, JMY, PIGR, SETX, CDCA7, SYTL1, SLC8A1, F13A1, CLEC2B, TRMT1L, EYA1, SERPINB9, RASA3, NFKB1, RPAP3, RSBN1L, PLEKHA2, MAGI3, ALOX5AP, DMXL2, IFI16, VCAN, PDE5A, FAP, GIMAP8, ZNF414, TNS1, BORA, GADD45G, KMT2E, SYNPO2, RGS2, P4HA1, FLRT3, IFIT2, FAM13B, POF1B, ZNF770, CAMK2B, CXCR4, MACC1, CXCL14, CHD1, COL2A1, PEBP4, GBP3, TMEFF2, CACHD1, IRX4, LRP12, MECOM, RGS4, SLC41A2, BICC1, SCYL2, SPP1, AGPS, PRRX1, OSTM1, WDR47, FGL2, ARLN, PKD2, PDK4, CCDC3, SOX10, CORO1C, TTC28, RAB21, ZNF25, ARX, CNTN1, TEAD1, VEZT, GFM1, EPB41L3, CDK13, AHNAK2, COL14A1, SOCS4, NT5E, NME3, IL10RA, ROBO1, SPARCL1, RSU1, CCDC80, ZEB1, ASAP1, MPEG1, ZSCAN1, DKK2, ATP11C, AHCTF1, AGTPBP1, SERPINF1, FCGR2A, MFGE8, XAF1, RAD21, CASP8, PFKFB3, ZKSCAN8, CTDSPL2, GLT8D2, LAPTM5, DEK, MLKL, PARP1, GLIPR1, SMC2, KRT18, SLC12A6, CLIC2, SH3BGRL, ZMAT3, SDF2L1, ZNF654, IL7R, PBX1, EPG5, CCDC85B, AZGP1, LTF, PAM, TNFSF13B, CLIC4, SDE2, MAK16, TIMP3, CNOT4, CSGALNACT2, ST3GAL1, TMEM45A, ITGB2, TEK, RBMS3, BBX, LEPR, SKA2, TCP11L2, ZNF107, ADAM28, DNAJC24, DNAJB4, ATP2B1, GDF15, HPN, ARPP19, GIMAP6, RBM27, SKAP1, NAV2, SNAI2, EMP1, BTN2A1, OSBPL3, GBP2, ADCY3, SPAG9, RGS18, TGFBR1, PLOD2, PDLIM3, OLFML2B, NFAT5, STK38L, HLA-F, DCN, KLF12, JAK1, BIN2, ZFHX4, ATP10D, CNOT2, ITGB8, BLTP3B, ESYT2, TMEM119, RASA1, KCTD12, EFNA5, RIPOR2, G2E3, MYLIP, SSBP2, GNG12, KLK15, CYSRT1, RUFY2, ARMC1, CELF2, CXCL12, RBBP8, ITGB1, MPST, ARPC2, SGIP1, USP15, GAS7, SLC25A42, SFRP1, SSPN, SH3GLB1, DPYD, MOB1A, F2R, VSTM4, SLFN5, PRICKLE1, CAMK4, MAP3K20, CYBB, POLH, KLHL6, TOGARAM1, SSR4, RBMS2, LYZ, NUP153, GPAT3, PTPRE, BNC2, TECPR1, VCL, GPR183, CEMP1, PRKD3, SLITRK6, CHIC1, NBEAL1, CRLF3, GZMA, ATP2B4, SETBP1, FAR1, ARL4C, MGP, KLK14, ZNF407, BTN2A2, FFAR2, OCLN, SACK1E, SORL1, DOCK1, CFL2, ADM2, PRRC2C, SYT11, C1QC, HLA-DMA, PIK3CA, MAT2B, SACS, ATP1B1, KLRB1, PRPF40A, HCLS1, BGN, MS4A7, SORBS1, DNM3, ASH1L, CACFD1, ADAM22, CNOT6L, TM6SF1, EPS8, TLR2, POSTN, NFE2L2, ITM2A, MS4A6A, HSPB8, SERPINB1, EXOC5, IL7, RFX7, QPCT, NTN4, KLF5, SESTD1, GATM, ARRDC3, TXNRD2, CCDC82, ZNF675, GABRP, FILIP1L, BMP2K, RNF217, DUSP6, KLK2, RNF169, ANO1, MYLK, NECAB3, MATK, PJA2, CPA3, CYTIP, PPFIBP1, RERG, SENP7, ABCA8, NEDD1, TNFAIP3, MS4A1, SFT2D3, THBS4, UNC5A, DEPDC1, PHIP, MAN2A1, SLC66A3, FLI1, CD109, PCDHGB7, FGF7, IFIT3, SULF1, RIF1, SDAD1, DCUN1D4, FAAH, ITGA2, VPS8, VCAM1, IFIT5, BCL2, CWF19L2, CLEC7A, SVIL, SLC44A1, SH2D1A, GPR174, RBBP9, STK38, SAMD9L, MT1E, LRRCC1, USP9X, ARID4A, TNFAIP2, CERKL, SKIL, ATP13A3, BDH2, MMP7, GPX8, C1QTNF7, PMP22, PPARG, PTAFR, PPP1R12A, GOPC, TUBA3D, MSR1, GLIS3, RGS5, STX7, FAM3D, DMD, PEG10, WNT5A, BHLHE40, IFI44, STMN2, EDNRA, SNRNP70, TLR4, SPRED1, MIS18BP1, COL4A2, PDGFRB, KITLG, LYN, SAMHD1, THEMIS2, RBL1, INHBA, DOCK11, SVEP1, ALOX15B, NAB1, DDHD2, HLA-DPA1, SOD2, FRZB, CHM, EIF4G3, SULF2, TMPO, CTSC, UTP20, POC1B, MET, LDLRAD4, HLA-DPB1, ZFP36L1, SFRP4, GNMT, CAMSAP2, TOR1AIP2, KDR, PAG1, WIPF1, GAB4, NFASC, ITGAV, STAT1, ST8SIA4, ADAMTS5, LUM, RECK, TCF4, RECQL, IFIT1, AOAH, GNB2, ZBTB6, SYNC, PIP4K2A, PDGFC, RBAK, ICAM4, AFG2A, MXD1, NUDT21, ATOH1, LIPA, FGFR1OP2, DRAM1, ID4, HSD11B1, RAB23, GFRA1, BTG3, APOOL, IRAK3, SERPING1, BPTF, ADAM17, SGCE, AIF1, NEK7, C1QB, LAPTM4B, TGFBR2, ATXN1L, CPVL, INTS8, GAL3ST4, APAF1, LCA5, NR1D2, KIF12, CALD1, JCHAIN, CAP2, ZYG11B, SPIRE1, VPS13A, LTN1, ABI3BP, LDHB, MMP14, BMP4, IL13RA1, PCDH7, AHR, LXN, ANPEP, FRS2, PRKAR2B, MPDZ, GPR34, SBSPON, C19orf81, TPR, FAT4, CDH2, MAST4, NID1, SCRN3, CPM, SPDEF, RAP2B, PPP2R5C, ANKRD44, FBXO30, CXCL11, SLIT2, MED13, TMEM198, PLEKHS1, NR3C1, TMOD3, A2M, ATR, TGFBI, CEACAM6, CLDND1, PLEKHH2, NEXN, TLR5, PAPSS2, DUS1L, SLC24A3, UACA, CHRDL1, ASPH, TXNRD1, HECTD2, BOD1L1, NIPA2, SRPX2, RASA2, TERF1, LEF1, UPF2, CNST, SGCB, CXCL2, TMEM65, MTR, UPK3A, ZNF257, MMRN1, FBXL8, ALDH1A1, ARHGAP42, SYTL2, C3AR1, KLK3, CPNE3, AFAP1L2, MEF2C, CCN1, GNG2, PABIR1, NCKAP1L, FPR3, SAMD4A, C1S, CEACAM1, HACD4, ARHGEF40, EIF2AK2, CEP350, SLC7A4, MNDA, ANGPTL2, TBC1D2B, NOAZFP, CDC14A, AOX1, CHL1, DNAJC15, ITGA1, WBP4, FAR2, MSRB3, ZNF484, ELMO1, TLR3, STK17A, COL9A2, DIO2, ITGA4, ARL8B, MOXD1, FMNL3, TLR7, GBP5, CRACR2B, GBP1, EXT1, DCUN1D1, PDGFD, RARB, KATNAL1, FNDC10, KANSL1L, ROCK1, PKN2, KCNJ11, HEPH, KRAS, MBNL2, NEGR1, DDR2, CTTNBP2, NID2, PAMR1, CUL3, DIAPH2, CCDC18, CD96, WWC2, TSPAN2, PTPRT, GTF2A1, TASOR, ASAP2, SERPINE1, DKK3, CRABP2, ANKRD50, HSPA4L, TRIM6, SLC4A7, SCAND1, PGM2L1, QSER1, CEP120, OPA1, AKAP9, MCC, FHL1, DAB2, TET2, MSN, ATP6V1C1, SYNE1, MIER1, ZNF365, PLEK, CDH3, CXCL9, FERMT2, SEMA3D, OLR1, RIGI, CD4, LYST, RLN1, MEIS1, AMOT, COL8A1, HMG20B, KAT6A, AP4E1, AMIGO2, NUDT10, TFPI, FBLN1, TNC, PNPLA7, SESN3, PCM1, DND1, SOS1, IPO7, PHTF2, ACSL4, HES4, KLF6, TLN1, COMT
Column: HSR2-7-e2148-s001.xlsx-supplementary_table_1-Unnamed_14

Genes (1403): BRCA2, S1PR1, LPIN1, TIMP1, AGTPBP1, HEPH, MMP7, CSTA, ZNF260, FN1, PRRX1, SFRP1, PLXNC1, ATRNL1, MR1, LTBP1, CAP2, TMEM65, AUTS2, SH3PXD2B, THSD4, ZNF484, FAM13B, SLC8A1, NEK7, ROCK2, RUFY2, FGL2, TCF4, CPNE3, SGTB, MOB1A, CD4, PLCL1, ZNF675, DST, CSF1R, XRN1, LCN2, DDX3Y, PLAGL1, SGIP1, HLA-DRB5, PKN2, DAPP1, AOC1, RABGAP1L, CORO1C, B4GALT5, FEV, LHFPL2, STYX, OLFML1, MGP, FILIP1L, AHNAK2, SCAND1, ZNF267, COL15A1, VIM, LTBP2, ELF1, KANSL1L, RBM27, ATP10D, MMP14, PTOV1, ERP27, RBMS2, HAVCR2, STK38L, HSPA4L, GBP3, SVEP1, MZB1, TEX9, DND1, TGFBR1, CAPZA2, STX7, BIN2, SAMD9L, GPR137B, DOCK1, CHRNA2, CTHRC1, KCNT2, HHIP, SYNPO2, PIK3C2A, PLEKHS1, SLC66A3, CD200, TMEM198, ZEB1, KRT5, LYN, PHIP, SLC25A24, ANKRD44, CHM, LYST, MFAP4, ATOH1, TET2, DDHD2, LTN1, STING1, CPA3, SLMAP, CFLAR, ALDH1A1, PIP4K2A, SCRN3, ARPP19, COL1A1, COMT, ATR, HCLS1, CD84, CEP120, CALU, NPDC1, COL4A2, HEATR5A, UGCG, PGR, EPB41L2, CASP1, LAMB3, REL, SLC40A1, DPYSL2, CCDC82, QKI, MMD, ZNF483, LRBA, CLEC7A, KCNH6, DDIT4, REV3L, LEF1, CD48, OPA1, JCHAIN, CAMK4, HLA-DRB1, CCSER2, SULF2, YEATS2, CSPP1, LPCAT2, MESP1, XBP1, MTF1, ABCA1, STK17A, GEM, SAMSN1, AHR, FCER1G, SCGB3A1, INTS8, OMD, MAP1B, TRPM4, C1QTNF7, HLA-DMA, ATP13A3, NRP2, BBX, ST3GAL1, SYK, GPRIN3, SMC6, SP100, IDUA, SH3PXD2A, PRKD3, MTR, ITGB1, ASH1L, SNX13, SCUBE2, LPAR1, ITGA1, FNDC10, PHF3, THBS1, COL2A1, GPR174, OR51E2, KLK14, SFRP2, ABCB1, MAP7D3, B3GAT1, AGPS, ZNF107, SERPINF1, ESF1, RBBP8, CD38, EEA1, RBMS1, PLEK, AFG2A, MAST4, CCNT1, TFPI, PDGFC, IRX4, CEP162, SDE2, CFL2, RFX7, MPST, TASOR, PNPLA7, YAP1, RAB21, NFAT5, IGFBP3, GREM1, GLT8D2, MNDA, DIO2, PCDH7, POLK, AKAP9, PDK4, RAP1B, VCAN, CCN1, TNS1, SRPX2, ITGA11, KCTD12, TXLNG, SPI1, PFKFB3, COL5A1, ETV7, CAMK2D, RAP2B, ALOX5AP, ABCE1, PARP14, PIAS1, HGD, KAT6A, ERMP1, LACC1, GXYLT2, ELK3, FLNA, PGM2L1, WNT5A, BMP2K, RGN, EVI2B, RGS1, CD109, AP1S2, DENND5A, ST8SIA4, ENAH, IL13RA2, ARL4C, HGF, RAB23, JMY, TSPAN1, AZGP1, BHLHE40, PLSCR1, RNF217, NFYB, NDE1, MAT2B, STK4, GLS, CDC14A, GPX8, CTDSPL2, CD2, RAD21, CRISPLD1, HMG20B, DGKH, NIPA2, LMAN1L, GNG12, GZMK, CYRIB, USP37, PLK2, POLH, ZFHX4, C22orf31, ZNF25, ZC2HC1A, CLDND1, FCMR, HPN, PDE5A, RBL1, ECM2, POGK, SLC43A3, RIC1, PMP22, CD3G, MXD1, ZSCAN1, SULF1, SLC2A13, HMCN1, CLIP4, F2R, DOCK11, FGD6, TFEC, PAPSS2, GNPTAB, PAG1, LBR, ATP1B1, SLC1A3, MMP2, SYTL1, LMOD1, ACAP2, CLIC6, GPM6B, CASQ2, APOOL, FIBIN, RAB3GAP1, HYCC1, AOAH, TSPAN2, TMOD3, PRRC2C, DAB2, CXCL17, PPARG, GADD45GIP1, CLIC4, CDC42EP5, RAI14, TRPS1, TOP2B, BPTF, SMAD1, POF1B, SESN3, CERKL, STOM, PLOD2, RLN1, IPO9, TNC, VEZT, IRF1, SLC16A14, COL6A3, SOX10, NUAK1, SKIL, SNAI2, AJUBA, OLFM4, ARID4B, GAPVD1, CEP97, MBNL1, SCN7A, PRTFDC1, MTDH, ADAM28, OGN, MATN3, TBX10, ID4, FBXL8, CCND2, MRC2, ASPH, CCDC18, TGFBR2, TLR7, OTUD4, LANCL1, SENP1, OLR1, ARL8B, GBP1, PDGFRA, ADCY3, CREBRF, GPR34, ITM2A, ABLIM1, CEP350, CHD1, C3, SLC44A1, U2SURP, ANPEP, OSGIN2, EXOC5, MFGE8, CXCR4, COL3A1, RERG, TMOD2, SACK1E, ANO6, ZEB2, TAGAP, BORA, ANP32E, KRAS, KATNAL1, GSTP1, NPY, LXN, DEPDC1, G2E3, RAB12, CCNP, FPR3, USP32, MCM6, RGS18, KHDRBS1, VPS8, CLEC2B, CD1C, ZNF407, GPNMB, FER, MED1, BIRC3, IL6ST, MEIS2, AEBP1, LAPTM4B, GRIN1, GNB2, DR1, PTPRE, SFT2D3, PRKCB, SERINC1, JAK2, BHLHE41, DUS1L, GOLIM4, TEK, P4HA1, CERK, UNC5B, ETV6, KIF2A, SH2D1A, TRANK1, ASAP2, DEK, MX1, UPF2, NPAT, ARHGAP42, SERPINA11, MIS18BP1, IL15, FERMT2, IFI44, AP4E1, UBR5, PLN, PTPRK, P2RY13, HEG1, SERPINB1, CAMSAP2, TWSG1, SGK1, SLFN5, PTPRC, DPYD, TAF1, GLI3, OXR1, ESYT2, RGS4, GAL3ST4, SDAD1, TLR3, UTP20, CYBB, SEMA5A, USP24, C7, MEIS1, ZNF770, CALCRL, NME3, SFRP4, FGF7, WRN, MS4A1, NAV2, BGN, TGFB2, SPAG9, CXCL14, SPP1, ITSN1, RICTOR, ITGAL, EPSTI1, NSD3, STMN2, KLF6, AIF1, CARMIL1, ABCA8, GFRA1, SMC4, RESF1, GJB1, SLC43A1, PLAC8, CXCL12, PIK3CA, CCL2, ATL2, SPRED1, GTF2A1, PRKG1, XRN2, TGFBI, C3AR1, PEG10, RNF169, PER3, KLF5, C1QA, CFAP65, DOCK2, EMCN, RARB, DLX1, TMEM119, BTG3, RAP1A, ATP6V1C1, POLR2B, CFAP126, MLKL, MATK, RASA1, ITGB6, MAPK14, PNP, HMGB2, FOSL2, KIF12, THEMIS2, RAC3, VPS13A, FFAR2, TECPR1, PDZK1IP1, SH3KBP1, ATXN1L, NFASC, CRABP2, MPZL2, NEK1, ACSM1, ZNF644, GNB4, CCDC85B, MYLK, OSMR, NECAB3, THBS4, CLDN1, FLRT2, DCXR, BCAM, TACC1, TRIM22, EYA1, IL10RA, MYLIP, GIMAP6, PAPOLA, KLF10, MAP3K8, DIAPH2, ITGA2, PLPP3, CYP1B1, B3GNT5, SYNE1, SLITRK6, GIMAP4, MAP3K1, PTPN12, BCL2, BTAF1, JAK1, KAT7, IFIT2, SVIL, WASHC5, PLAU, ZFP36L1, IPO11, POGLUT2, SNX2, CCK, MAN1A1, MMRN1, TNFSF15, ABCC9, CSF2RB, IGSF6, CBL, SGPP2, QSER1, HSPB8, CNTN1, ICAM4, ANGPT1, GZMA, A2M, NAMPT, SPDEF, FBLN5, RECK, SAMD9, KLK2, MMEL1, POSTN, NID2, OCLN, BNC2, CNOT2, CACHD1, DIMT1, PPP1R12A, PTPRT, TTC28, MBNL2, RASA3, CXCL1, TESC, LRIG3, NEDD1, LYRM7, SOCS3, PDGFD, RB1CC1, IPO7, SORL1, ETV5, CYP4B1, SOCS5, GAB4, PTBP3, SLC6A6, CD74, NOX4, KMT2E, GBP4, ITGA8, HDAC9, TMT1A, ARHGAP31, LRP12, NUDT21, KRT13, SCRN1, MIER1, HLA-DQA1, SERPINE1, FAM3D, COL8A1, FRMD6, TRAF3IP3, ERO1B, ARL13B, WBP4, HPS3, FBN1, EEIG2, ATRX, TLR2, SOS1, OPTN, CTSS, AMOT, USP34, GNA13, COL22A1, IL7, CPM, DCAF1, LATS1, DOCK7, KCNJ11, MYOF, SH3GLB1, SLC4A7, CCDC88A, ROBO1, MAML2, SYTL2, SMARCA5, DMXL2, MFAP3, CTSC, IRF8, SLC29A1, ARHGEF40, HYCC2, ZNF414, MPDZ, MED13, LURAP1, TNS3, KRT18, TFF3, PCDH10, ANXA1, EPHA3, MLPH, PAK1, CELF2, FHL2, HES4, LAPTM5, CYLD, FGFR1OP2, FMNL3, TRIM6, GRK5, MOB3B, BLTP3B, CRYBG3, USP15, SOCS4, CDH2, ZNF257, KDR, ZFR, MEF2C, FAP, CP, SGCE, CNOT6L, TM6SF1, DCN, FAS, AMIGO2, LAMB1, CCDC3, SLC30A6, NTN4, PKD2, SPON2, HECTD2, GADD45G, CNST, GFPT2, ZNF92, BDH2, PTGDS, IGFBP5, CEACAM1, RSBN1L, SLC12A6, CPVL, PARPBP, PTPN14, ENTPD1, AFAP1L2, TASOR2, NFKB1, SLC14A1, KLRB1, FLRT3, PLXDC2, TRIM29, CEACAM6, CDCA7, CBLC, ZBTB38, CYRIA, PLSCR4, ALOX15B, RBBP9, VPS13B, CTSK, TGM3, NOAZFP, OSBPL10, SLC71A2, PBX1, LCP2, GNG2, FHL1, EXT1, EIF4G2, ANO7, RBAK, TAF2, SRGN, LILRB4, RGS5, LPXN, TGFBR3, ACSL4, DNAJC24, CXCL9, ABHD16B, CAPS, DDX21, SESTD1, RBMS3, ASCC3, UBE2D1, ATP2A2, TRAF5, ARLN, SLC2A3, ZFP36L2, SH3BP1, PCDHB15, SSR4, ASXL2, STK38, CD55, GDF15, SLC7A4, NCBP1, DRAM1, BOD1L1, LRRCC1, NAA15, USP9X, CDH3, RUNX1T1, SELENOP, ARHGAP15, PRKDC, MCC, VSTM4, AOX1, PDE3A, GCSAML, EPB41L3, CFH, CD69, FCGR2A, FOXN3, PDLIM3, TAOK1, SPARCL1, OLFML2B, PIK3CG, AOC3, TOGARAM1, FBXO30, CTTNBP2, KREMEN1, WASHC4, RPS6KA3, CWF19L2, SLC16A7, OAT, MXRA5, ADM2, HLA-DRA, EPS8, CAPN7, HLA-DPB1, NPL, COL5A2, ENPP1, APAF1, CEP126, WIPF1, SULT2B1, C3orf38, FBLN1, CPXM2, ATP2B4, ZNF711, PYGL, MORC3, DKK3, RASGRP1, PJA2, CIITA, SMCHD1, STAG1, ANO1, PPP2R5C, ACSS3, CNOT4, KLHL5, ATM, ADAMTS5, EPC2, SENP7, TERF1, CHL1, SLC41A2, VAMP4, MAP3K2, ITGB8, PAM, GABRP, SPOCK2, MITF, DNAJC13, NUDT10, DPY19L4, XAF1, TLN1, CNTRL, PCGF5, LUM, FLI1, VCAM1, C19orf81, ARL2BP, AP3B1, S100A10, DCUN1D1, PMAIP1, NUP153, HLA-F, WDR47, MS4A7, BMP4, HELZ, TRMT1L, MSN, SETBP1, NBEAL1, AHCTF1, ADAM22, HSD11B1, SPARC, RAMP1, FAAH, SLC5A1, PRELP, BCLAF1, ADD3, ZNF654, CXCL10, CFI, COL9A2, HLA-DOA, MACC1, LIPA, TUBA3D, DHX36, IFI16, CXCL11, PLS3, ARX, CCR5, PIK3R1, ANGPTL2, GPR65, ITGA4, MET, SSPN, CD53, SKA2, ARHGAP30, ITGBL1, ERCC6L2, RECQL, MECOM, VPS13C, SERPINB9, TBC1D2B, GATM, PRKAR2B, SLAMF7, CYSRT1, HLA-DPA1, LRRK2, ETV1, SLC16A4, SACS, KLHL6, LCA5, IFIT1, C1QC, PPP1R12B, LAMA4, PDGFRB, FCGR3A, LEPR, OSBPL3, SCYL2, HELLS, DNM3, SMC2, FRS2, RASA2, NHERF2, ACP3, RPE, CD86, PDLIM1, PGAP1, RARRES1, STX17, IQGAP1, STAT1, IFIT5, MAPRE2, NEGR1, ROCK1, NIPBL, OGFRL1, MAN2A1, RO60, NT5E, ANKRD28, IZUMO4, PSIP1, RGS2, S1PR3, CHIC1, PCDHGB7, CD79A, ESR1, OSBPL8, TNFSF13B, TIMP3, SLC24A3, TMEFF2, PEAK1, EIF4G3, TCP11L2, APOF, BPNT2, SEC23A, TM7SF3, GPC6, SDF2L1, WWC2, SYT11, HCK, BICC1, SMNDC1, FAT4, ADAM19, OAS3, ARHGAP5, EDIL3, CLOCK, ETS1, CCR1, GIMAP8, KPNA3, SH3BGRL, KLK3, EOGT, CASP8, CCN2, IFIT3, LDHB, SPOCK3, LTF, RHOJ, NFE2L2, RASSF2, ARPC2, SLC20A2, C1R, TMEM200A, BMPR2, IRAG1, MEF2A, DUSP6, MMGT1, CAV1, VCL, IL2RB, SKAP1, EFNA5, RIF1, ANTXR1, BTN2A1, MOXD1, GPR183, GPRC5A, SEMA3D, CD8A, HACD4, CD59, FBXO11, RIGI, GJA1, FAR2, ADA2, TNFAIP2, COL8A2, UCP2, BTN3A1, CHRDL1, SERPINE2, TXNRD1, PAMR1, APOL1, SLAMF8, QPCT, BBS10, GUCY1A2, APBB1IP, NEXN, EDNRB, GOPC, LAMA2, CD96, PEBP4, PRPF40A, COL4A1, BARD1, RAP2A, EPG5, CSGALNACT2, ELMO1, HOXD13, CHI3L2, RB1, KDM6A, RSU1, MT1E, SMC5, TFRC, PHF6, TIMP2, TNFAIP3, INHBA, EIF2AK2, CNOT7, MSRB3, DZIP1, TMEM45A, PTGS2, NR3C1, PRDM1, FCHSD2, IFITM3, GBP2, TLR1, ZBTB33, SLC33A2, THBS2, SETX, NCOA7, CALD1, ZBTB6, ZNF292, SAMTOR, CRLF3, TXNRD2, SCAF11, EFEMP1, DDR2, SLC25A42, PLEKHH2, MAN1A2, CYTIP, PRP4K, ANO5, TOR1AIP2, F13A1, LMBRD2, IL33, EDNRA, SSBP2, MSR1, CHD9, SYNC, ARID4A, C1QB, PRR36, ADAMTS1, STX12, ENC1, ATP11C, TNKS2, SEC14L1, CHMP2B, NR1D2, TMEM47, IER5, SYNE2, FYN, SOD2, PREX2, CPED1, IL2RG, PLIN5, CLIC2, MAP3K20, PIEZO2, FKBP1B, PPFIBP1, GPAT3, TAF1A, PABIR1, TLR5, ZNF365, ZMAT3, RORB, DPH3, POC1B, MAK16, KCNA6, NBN, CAMK2B, PRNP, MPEG1, IGFBP7, TEAD1, C2orf72, UACA, PIGR, KLF12, PARP1, CDKN2B, DMD, BRD10, UNC5A, ZKSCAN8, CXCL2, ERAP1, RPAP3, PICK1, MAGI3, C1S, TP63, OSTM1, WDR26, FHOD3, SH3BP5, NCKAP1L, PCDH18, SDCBP, DLC1, BTN2A2, IL13RA1, ASPN, PLEKHA2, FYTTD1, SAMD12, ME1, DACT1, SAMHD1, CUL3, PCM1, LYZ, ID3, GAS7, PLEKHA5, SGCB, ADAM17, ADAMTSL3, KLK15, WEE1, DNAJC15, PTAFR, NID1, PTGS1, COL1A2, ATP2B1, CDH11, IL32, MEGF9, ALMS1, ABCC8, AKT3, PPTC7, MICU3, IRAK3, DYNC1LI2, DKK2, SNRNP70, MID1, GPATCH8, PCP2, KCNMA1, TSTD2, SORBS1, HLA-A, LDLRAD4, GADD45A, CNOT1, TLR4, IHH, TMEM245, SLC16A11, KIFAP3, GNMT, UBR1, SBSPON, DCUN1D4, DNAJB4, PTGIS, CCDC80, BANK1, BACE2, TMEM238, RIPOR2, ARMC1, TPR, KITLG, AKAP12, MKX, NAP1L2, CDK13, SLCO2B1, SLFN11, GBP5, JMJD1C, STAG2, PTPN22, EMP1, COL14A1, ARHGAP25, VAV3, KCTD10, TASP1, BLTP1, MCRIP2, MATN2, LRRC8C, HEATR1, NCOA2, FAR1, DENND4C, MS4A6A, CEMP1, SAMD4A, DSE, PALLD, SERPING1, GAB1, RORA, TMPO, ANKRD50, GLIPR1, ITGAV, USP53, ASAP1, PRF1, RAD51B, SPIRE1, IKZF3, PHTF2, CACFD1, NAB1, CRACR2B, IL7R, GFM1, ITGB2, KIT, RAB31, ITGA6, UPK3A, SLIT2, METTL26, PLBD1, PRICKLE1, FRZB, ARRDC3, RND3, DPYSL3, PHACTR2, GLIS3, ZYG11B, SMC3, ABI3BP, ZNF704, CTSB
Column: HSR2-7-e2148-s001.xlsx-supplementary_table_2-Supplementary_Table_2_Correlation_between_DEGs_and_Gene_cluster

Genes (105): CLIC2, SH3KBP1, TNFAIP3, NCOA7, TGFBR1, LYST, APBB1IP, LAPTM5, EVI2B, MBNL1, CIITA, IL7R, NCKAP1L, TLR1, RESF1, IL33, SPRED1, ARHGAP15, PTPN22, GPR183, BIRC3, SAMD9, GATM, CASP1, PDCD1LG2, WIPF1, TLR3, CYTIP, SRGN, TRIM22, GPNMB, ANP32E, MPEG1, CXCL10, JCHAIN, CCDC88A, DPYD, CD4, CNTRL, TNFAIP2, SLC40A1, TFRC, STOM, PTPRC, PLEK, FGL2, CD74, DOCK2, GBP4, MS4A6A, LYZ, SAMD9L, LCP2, CTSS, CD274, SOD2, TLR4, SLFN11, STK17A, ABI3BP, GLIPR1, GBP1, HACD4, GIMAP4, SLC16A7, LRRK2, FGD6, SAMHD1, SERPINB1, SERPINB9, F13A1, MSN, BIN2, ASAP1, LHFPL2, PLSCR1, ITGA4, ARL4C, ETS1, PLEKHA2, TGFBR2, PRNP, PARP14, MET, ACSL4, CXCR4, CLEC7A, MXRA5, MAT2B, GZMK, VCAM1, IFI16, EPB41L2, HAVCR2, GBP2, CD53, AOAH, FCHSD2, PLS3, AHR, CAMK4, P2RY13, DST, DPYSL2, MR1
Column: HSR2-7-e2148-s001.xlsx-supplementary_table_4-Unnamed_5

Genes (217): ABI3BP, CD274, PRTFDC1, PDE5A, MS4A6A, PDGFRA, IGFBP7, ITGA1, TLR3, LHFPL2, COL1A2, RBMS2, PRELP, PTPN22, JCHAIN, HACD4, GZMK, GXYLT2, MOXD1, GEM, CXCR4, FBLN5, PRNP, CORO1C, TIMP3, PEAK1, EPB41L2, EDIL3, TCF4, ABCC9, MPEG1, DCN, SLC40A1, BIRC3, F13A1, SERPING1, SFRP2, P2RY13, GLIPR1, CDH11, OLFML1, APBB1IP, STK17A, MBNL1, LAMA4, INHBA, CCDC80, PTPRC, MSN, LAMA2, CNTN1, CTSS, ACSL4, LAMB1, DOCK2, A2M, IL33, ABCB1, MAP1B, C1S, LRRK2, SYNE1, WIPF1, SRGN, SAMD9, COL14A1, FRZB, CLEC2B, PREX2, SAMD9L, FAT4, MATN2, SLFN11, ARHGAP15, CIITA, GBP2, DDR2, TIMP2, LYZ, EFEMP1, NT5E, LCP2, CAMK4, BIN2, CTSK, PLXDC2, ECM2, TLR4, MET, ITGA4, LUM, MR1, QKI, CLIC2, PDCD1LG2, HMCN1, TNFAIP3, CLEC7A, C7, COL3A1, EDNRA, PLS3, SYT11, CXCL10, CD53, SULF1, SLC16A4, VCAM1, SAMHD1, CCND2, CFH, PLSCR1, CYTIP, F2R, HAVCR2, FIBIN, GPR183, AHR, LEPR, MEF2A, STOM, COL15A1, ANP32E, FGL2, NID1, PDGFC, C1R, FGF7, SERPINB1, NCKAP1L, TLR1, THBS2, MGP, VIM, CPED1, FERMT2, ZEB1, IL7R, DPYSL2, GBP4, TGFBI, PRRX1, MKX, RESF1, CCDC88A, PCDH18, AKAP12, CLIC4, RND3, NRP2, MAN1A1, CD4, SH3KBP1, TGFBR3, RARRES1, IL13RA1, SERPINB9, ADAM22, PALLD, LAPTM5, CALCRL, EVI2B, ANTXR1, PLSCR4, FBN1, HGF, SPARCL1, DPYD, TRIM22, VCAN, OPTN, ENTPD1, CD74, MXRA5, GPNMB, PLBD1, C3, GATM, OGN, ETS1, IGSF6, PLEKHA2, CASP1, FCHSD2, SLC16A7, ARL4C, TNFSF13B, PCDH10, MEF2C, MMP2, LTBP1, ASAP1, ITGA8, FGD6, SPARC, GBP1, SPOCK3, EPHA3, AOAH, SLIT2, GIMAP4, TGFBR2, PGR, COL6A3, MFAP4, IFI16, SPRED1, PLEK, PDGFRB, RAB31, SERPINF1, PRKG1, SSPN, SLC8A1, GPX8, TGFBR1, RBMS3
Column: HSR2-7-e2148-s001.xlsx-supplementary_table_4-Unnamed_9

Paper: PMC11233410
